Paper: PMC8071956
Gene lists read by software from the paper's tables and supplementary files (Rummagene). Names were converted to human gene symbols, whatever the organism studied; row order is not kept.

Column: Table_1.xlsx-Sheet1-Supplementary_Table_1_The_genes_in_each_identified_module
Caption: clustering ( Figure 3 ). The size of each identified module was listed in **Supplementary Table 1**  Click here for additional data file
Genes (76): ACTG2, ACTN1, ACY1, AP1M2, APPL1, ARL4D, BCL2L13, BDH1, BMP4, BRD9, CCN1, CCNE2, CERCAM, CLDN2, COL11A1, COL4A2, COL6A1, COL6A2, CPLX2, CRYAB, CSRP1, DAB2, DCN, DDR2, DUSP1, ECM1, EFEMP2, EMILIN1, EPAS1, FSTL1, FXYD6, GATA2, GBP1, GPRIN2, GUCY1A1, HSPA1A, HSPB8, IDH1, IGFBP7, IL7R, LCP1, LUM, MMP11, MYL9, NAV1, NID1, NR4A2, NRN1, OLFML2A, P3H3, PAICS, PCOLCE, PLAT, PLEKHO1, PXDN, RGS16, RHOB, SELPLG, SLC43A3, SORCS1, SPARC, SPON2, SULF1, TACSTD2, TAGLN, TGFB1I1, TGFBI, THY1, TIGD5, TNFRSF12A, TRIB2, TUBB6, VCAN, VPS33B, VTN, ZFYVE26

Column: Table_1.xlsx-Sheet1-Unnamed_1
Caption: clustering ( Figure 3 ). The size of each identified module was listed in **Supplementary Table 1**  Click here for additional data file
Genes (100): ANXA5, ARL4C, ARMCX1, AURKA, AURKB, BGN, BIRC5, BMERB1, CCNG1, CDC20, CDC45, CDCA5, CDKN3, CEP55, CLEC2B, CLP1, COX7A1, CST1, DDC, DHCR7, DLG5, DLGAP1, DLX1, DNAJC4, DUSP18, DUSP4, ECT2, EGR2, EPDR1, EPHB2, EXO1, FAM110A, FAM120A, FAXDC2, FLT3LG, FNDC5, FOXM1, FSCN1, GABARAPL1, GABARAPL2, GALK2, GSN, GTF2H2, GYPA, HIF1A, HLA-DPB1, HMGB2, IL2RB, IMMP2L, KANK2, KIAA0040, KIF2C, LMCD1, MAPK12, MCM6, MESP1, MGP, MLPH, MMP7, MYL6B, NAA16, NR3C1, NRP1, OLR1, PGM1, PHGDH, PLA2G1B, PLK1, PLK2, PRC1, PRIM1, PRKDC, PTMS, PTPRK, PTPRN, PYCR1, RAD51, RAG1, RECQL4, RERG, RRM2, RRP15, SERTAD1, SLC38A5, SMPX, SOSTDC1, SPAG5, SPEG, TCTA, TFRC, TIMP2, TPX2, TTK, TYMS, UBE2S, UPK1A, USE1, VILL, XAGE2, ZNF331

Column: Table_1.xlsx-Sheet1-Unnamed_2
Caption: clustering ( Figure 3 ). The size of each identified module was listed in **Supplementary Table 1**  Click here for additional data file
Genes (584): AAMDC, ABCB1, ABCC10, ABCC5, ABCG2, ABL1, ABLIM1, ABLIM3, ACOT2, ACOT7, ACP5, ACVRL1, ADAM19, ADPRHL1, AGER, AK3, AKAP8L, AKR1B1, AKR1C3, ALDH3A1, ALOX12, AMPD3, AMY2A, ANKRD6, ANXA10, ANXA9, AP1AR, APLP1, AREG, ARF3, ARHGAP19, ARHGAP26, ARHGAP5, ARID4A, ATF1, ATF2, ATF3, ATG4D, ATM, ATP1A2, ATP1B2, ATP5F1E, AXL, AZI2, B9D1, BCL3, BCL6, BET1L, BFSP2, BIRC3, BMP2, BMP5, BTK, C19orf33, C1orf116, C5AR1, CALHM2, CALML4, CAMK4, CARD9, CASP1, CCDC174, CCKBR, CCL19, CCL2, CCL7, CCR2, CD1D, CD2BP2, CD34, CD38, CD3D, CD53, CD70, CD8A, CD99L2, CDC25A, CDC42EP3, CDC5L, CDCA3, CDIP1, CDX1, CEBPD, CELF3, CELSR1, CEMIP, CENPK, CHCHD7, CHRM3, CLCN2, CLDN15, CLDN5, CLPS, CLU, CNN3, CNNM2, COL9A3, COQ3, CPA3, CPNE3, CPT1A, CR1, CRABP2, CRADD, CRAT, CRB3, CRIP2, CRYM, CSH1, CSH2, CSNK2A1, CSTA, CTNND2, CUL1, CUTC, CX3CL1, CXCL14, CXCL2, CYP19A1, CYP1A1, CYP1B1, CYP27B1, CYP39A1, CYP4A11, DBH, DBP, DCBLD2, DCXR, DDIT4, DDX19A, DEF6, DHRS2, DHX37, DIAPH1, DIRAS2, DIRAS3, DKK1, DLK1, DLK2, DMD, DMWD, DNMT3L, DOLK, DPCD, DPYSL5, DRG2, DYNC1H1, DYNC1LI1, DZIP3, ECHDC3, EEF1E1, EGFR, ELF1, ELF2, EMC9, EPB41L4B, ERI3, EWSR1, EXOC5, F10, F2R, FAIM2, FAM219B, FAP, FAS, FBP1, FBXL12, FBXO7, FDFT1, FDX1, FGF2, FGF5, FGFBP1, FGFR1, FHIT, FKBPL, FLT1, FLVCR2, FMNL1, FOS, FOSB, FOSL1, FOXA2, FOXJ1, FOXK2, FOXO1, FRMD3, FSD1, FXR1, FYCO1, FZR1, GAA, GABRG2, GADD45A, GADD45G, GATA3, GCDH, GCG, GCK, GEMIN8, GINS2, GJA4, GJA5, GLT8D1, GMPPA, GNA15, GNAT2, GPR162, GPRC5A, GRIK1, GRIK3, GRM7, GSTM2, GSTT2, GTF2H5, GTF3C2, GTPBP1, GTPBP6, H3C10, HARS2, HAUS5, HAVCR1, HBB, HCFC2, HCLS1, HDAC6, HEG1, HES1, HEY1, HGF, HIKESHI, HINT2, HLA-DPA1, HLA-DRB1, HMGA2, HMGN5, HMOX1, HOXA1, HOXB5, HOXB7, HPCA, HR, HRK, HSD3B1, HSPG2, HTR2B, HTR3A, HYAL1, ICAM3, IFI35, IFNGR2, IGF1, IGFBP2, IL11, IL11RA, IL15, IL17RC, IL7, IMPDH2, ING1, INPP5D, INS, INSIG1, IPO7, ISG15, ISG20, ITGA7, ITGA8, ITGAM, ITGB1, ITGB4, ITGB6, ITGB8, ITM2B, IVNS1ABP, JADE1, JUNB, KCNH6, KCNJ15, KCNJ8, KCNS3, KCTD15, KCTD5, KEL, KIF1B, KIF20B, KIFAP3, KLHL18, KLHL20, KLK1, KLK10, KLK5, KLRK1, KRT13, KRT15, KRT19, KRT4, KRTAP4-5, LAMA2, LAMC1, LANCL2, LCK, LCN2, LHX1, LIN28A, LMO2, LMOD1, LPL, LRCH3, LRFN4, LRRC17, LRRC8D, LTBP1, LYPLA2, MAGEA11, MAP2K4, MAP2K6, MAP3K14, MAP3K5, MAPT, MAT1A, MB, MCHR1, MCM3, MECR, MEF2A, MEF2B, MEOX1, MIA, MIEN1, MLF1, MMP10, MMP28, MMP3, MSX2, MUC5AC, MVD, MXD3, MXI1, MYADM, MYBL2, MYC, MYEOV, MYL2, MYT1, N4BP3, NCAM1, NDRG4, NEK2, NFATC1, NFATC4, NFIX, NHERF2, NIPSNAP3A, NKIRAS2, NME1, NMRK1, NOTCH1, NPAS2, NR4A1, NSG2, NSMCE4A, NSUN5, NTF3, NTS, NUDT21, NUDT6, NVL, ODC1, OLFM1, OLFML3, OSBP2, OXSR1, PAFAH1B1, PARM1, PARP1, PBDC1, PBX1, PCDHA6, PCLAF, PCM1, PCNX3, PDCD6IP, PDGFRA, PDGFRB, PECAM1, PEX11G, PEX19, PF4, PFKP, PGLS, PIM1, PITX2, PKD1L2, PKN1, PLAUR, PLEKHA5, PLP1, PMAIP1, PNLIP, PNMA1, PNMT, PODXL2, POLG2, POP7, PPCDC, PPM1D, PPM1F, PPP1R13L, PPP6R2, PPP6R3, PRAME, PRICKLE3, PRKAA1, PRKACB, PRKCD, PRKCG, PRKD1, PRKD3, PRKG1, PRKRA, PRM1, PSEN1, PSG5, PSG9, PSMB10, PTEN, PTPN21, PTPN3, PTPN7, PTX3, PWP2, RAB3C, RAB5A, RAD50, RAD51B, RAF1, RANBP3, RARA, RARG, RBM18, RCL1, RCN1, RDX, RELB, RENBP, RGP1, RHAG, RIBC2, RIMS3, RIT1, RLBP1, RNASE1, RNASE4, RNF166, RNF40, RPL11, RPRD1A, RPRD1B, RPS6KB1, RRAGB, RRAGD, RSRP1, RTN1, RUNX1, RWDD2A, RXRG, RXYLT1, S100A6, SACK1A, SAT1, SCAND1, SCG5, SCML1, SDCBP, SDF2L1, SDSL, SEC13, SELE, SELENOO, SELL, SELP, SERPINB2, SERPINB9, SERPINE1, SFTPC, SHB, SHC3, SIRT2, SLAMF1, SLC11A2, SLC18A3, SLC25A22, SLC29A3, SLC2A5, SLC35C1, SLC35F5, SLC35G2, SLC45A2, SLC6A6, SLC7A4, SLCO1B1, SMAD6, SMG1, SMPD2, SNX9, SP1, SPCS2, SPOCK3, SRSF7, SSH2, STARD5, STC2, STK16, STRA6, SULT1B1, SYK, SYNGR1, SYNRG, TACC1, TAF5, TCF7L2, TCL1A, TFAP2C, TFPI, TFPI2, TGM2, TGM4, THBD, TIAM1, TIE1, TIMM22, TMEM115, TMEM131L, TMEM176A, TNC, TNFRSF10B, TNFRSF10C, TNFSF13, TNIP2, TOLLIP, TONSL, TPCN1, TPD52L1, TPGS1, TPGS2, TRIM48, TRIT1, TRPM8, TSPAN15, TSPAN7, TSPEAR, TTF1, TULP4, TXNIP, UGGT1, UPP1, UQCR11, UROD, VAMP2, VAX2, VCF2, VHL, VSIG2, WDR18, WDR5, WNT5B, WNT7A, WWP2, XRCC3, YAF2, ZBTB11, ZBTB16, ZBTB37, ZC2HC1C, ZER1, ZMIZ1, ZNF134, ZNF274, ZNF518A, ZNF556, ZNF655, ZNRF3, ZSCAN26

Column: Table_1.xlsx-Sheet1-Unnamed_3
Caption: clustering ( Figure 3 ). The size of each identified module was listed in **Supplementary Table 1**  Click here for additional data file
Genes (67): ACP6, ADH5, AKT3, BAG1, BLVRA, BMPR2, BRAF, C5, CDK10, CENPA, CENPN, CIB1, CKAP2, CLPP, COL17A1, COL2A1, COMMD7, CR2, CXCL11, EGLN3, EHHADH, FBLN1, FGB, GAD1, GALNT10, GLA, GRP, GTF2E1, GUCY1B1, HCFC1, HSD17B12, ICAM1, IFIH1, IFIT1, INHBB, MAP2K5, MBD5, MMP19, MRPS12, NDUFAF5, NEK3, NFYA, NRIP3, NTF4, PCCB, PCDHGC3, PIN4, PKLR, PPP4R4, PRELP, RAB26, RNMT, RORA, SEMA3B, SIPA1L2, SLC2A1, SMO, SNX8, TAF4, THBS3, TK2, TNFRSF8, TRAF6, UTP4, VCAM1, VPS37C, WDR24

Column: Table_1.xlsx-Sheet1-Unnamed_4
Caption: clustering ( Figure 3 ). The size of each identified module was listed in **Supplementary Table 1**  Click here for additional data file
Genes (179): ACAP3, ADCY2, ADGRA3, ADIPOR2, AGPAT2, ALG8, ATP11A, ATP5F1D, AXIN1, BBOX1, BNIP3L, BOLA1, BPIFB1, CADPS2, CALB1, CAMK1, CCDC85B, CD3G, CD83, CDKN1A, CETN3, CHGA, CHGB, CLDN6, CNTFR, CORO2B, CPA1, CPA2, CS, CSRNP2, CTXN1, CWC15, CXCL13, CXCL5, CXXC5, CYC1, DGUOK, DHRS3, DLX4, DRD2, DTNA, EGR1, ELMO1, ENG, EPHA2, EPPIN, EYA2, FKBP4, FURIN, FUT4, GAL, GDF15, GID4, GJB1, GMNN, GPATCH2L, H2AC18, HABP4, HARS1, HBG1, HDLBP, HINT1, HNF1A, HSPA2, HSPA6, HSPB7, ICA1, ID3, IGFBP4, IL32, ITFG2, ITGB5, KDM2B, KIF1A, KRT17, KRT33B, KSR1, LAMA3, LMO7, LRP1, LRRC1, LTBP4, MAP3K20, MAP3K8, MARK2, MAX, MRPL23, MRPL3, MSH5, MSRB1, MTCL1, MYLK2, MYO6, NAPRT, NECAP1, NEK11, NNAT, NR2F2, OAS1, OXR1, PATZ1, PCOLCE2, PDIA4, PFN2, PGPEP1, PGS1, PHF6, PLEKHF1, PLN, PMS2, POLR2E, POLR2I, PPARG, PPIL2, PPP2R5B, PPT2, PRPS1L1, PSG1, PSG4, PTGS2, PTPN9, PUF60, PYGL, RAD51AP1, RAD52, RAD54L, RASA1, REL, RLN1, RPP25, SAMD4A, SEC24A, SEC61A2, SEMG1, SEMG2, SERPINB4, SFN, SHOX2, SIRT5, SLC16A7, SLC5A6, SLC9A1, SLX9, SMAD4, SMCR8, SMG7, SOCS2, SOX7, SPIB, SPP1, SPSB4, SRRM1, STK4, STX5, STX6, TCN1, TGDS, TIMP3, TLCD3A, TLX2, TMEM11, TMPRSS4, TNFAIP3, TP53, TRDN, TRIP6, U2AF1, UGT1A6, VBP1, VGF, VGLL1, VRK1, WASHC4, WNT10A, ZMYM5, ZNF335, ZNF486, ZNF675, ZSCAN5A

Column: Table_1.xlsx-Sheet1-Unnamed_5
Caption: clustering ( Figure 3 ). The size of each identified module was listed in **Supplementary Table 1**  Click here for additional data file
Genes (59): ADTRP, AFAP1, AHR, ASCL1, CAVIN1, CD82, CHRDL1, CLMP, CYP2B6, EXOC3L2, F3, FADS1, FGFR2, FN1, GAGE4, GHR, GPKOW, HBA2, HYPK, KDM2A, KIF13A, KREMEN2, MAP4K4, MKKS, NDUFA12, NHSL3, NLRP2, NMRAL1, NPHP1, NRP2, NUP58, ORAI2, P2RY8, PDPR, PHF12, PHYHD1, PI3, PLEK2, PLTP, PNLIPRP1, PROX1, PTP4A3, RAB5IF, S100A8, SLC16A10, SLC1A7, ST14, ST3GAL1, TFAP2B, TGOLN2, TMEM54, TNFRSF9, TRIAP1, TRIM14, TRIM34, TULP1, UBE2G2, WDR33, ZNF554

Column: Table_1.xlsx-Sheet1-Unnamed_6
Caption: clustering ( Figure 3 ). The size of each identified module was listed in **Supplementary Table 1**  Click here for additional data file
Genes (320): ABAT, ABHD6, ABI3, ACADM, ACAT1, ACD, ACSL5, ACSS1, ADH1B, AGRN, AHNAK2, AKR1C1, ALB, ALDH1A1, ALDH4A1, ALDOB, ALDOC, ANAPC10, ANGPTL7, ANKRD7, APCS, APIP, APOA2, APOC2, APOL1, ART3, ASPA, ATP5MJ, ATP6AP2, ATP6V1C1, AZGP1, BAAT, BCAS2, BHMT, BMP1, BOK, BTG1, C1S, C2, C3, C4BPB, C7, C8B, C9, CA12, CACNG4, CALCB, CASP10, CASP8AP2, CBS, CCND2, CCR1, CD24, CERS4, CES1, CFAP61, CFB, CFH, CFHR1, CKB, CLDN7, CLDN9, CLIP2, COA3, COLEC11, COPB1, COX5B, CPB2, CPNE5, CPS1, CRIP1, CRIPTO, CRK, CRP, CRYBA2, CSF1R, CSNK1E, CTAG2, CTNND1, CTRB1, CTSA, CTSL, CXCL10, CYP2C8, CYP3A4, DACH1, DESI2, DHCR24, DNAL1, DPP4, DSTN, DUS1L, DUSP6, DUSP9, DVL1, ECI1, ECI2, EEFSEC, EIF1AY, ELAC1, ELF3, ELK3, ENTPD6, EPM2AIP1, EPO, EPS8L1, ERBB3, ETFDH, ETV6, EVI2B, F13A1, FABP4, FAH, FAM107B, FBXO46, FCHO2, FERMT2, FGA, FGG, FGL1, FHL5, FKBP9, FLI1, FMO2, FOLR1, FOXG1, FXYD3, GABRA1, GAMT, GCGR, GCNT1, GDAP1L1, GGCX, GLYAT, GMPR, GNAZ, GOT1, GPX3, GRIA4, GSTA2, GSTT1, GSTZ1, GTF2H1, H1-2, H4C8, HCK, HDAC4, HERC1, HLTF, HNRNPLL, HP, HPX, HSD11B1, HSD17B2, HTR2C, ICAM2, ID2, IER3, IFI6, IFNAR2, IFT172, IGF2, IGFBP1, IL15RA, IL16, IL1B, IL4R, INHBE, INVS, IQGAP2, ITGA3, ITIH2, ITIH3, ITM2C, KBTBD2, KCTD14, KDM6B, KIF5B, KIFC3, LBP, LDB3, LDHC, LGALS3, LGALS4, LOXL4, LTF, LYL1, LYN, LZIC, MAB21L2, MADCAM1, MAPK13, MAPK8, MBL2, MBNL1, ME2, MECOM, MGST1, MLANA, MMP14, MPP1, MPPE1, MSLN, MT1G, MT1H, MT2A, MTF2, MYBPC1, MYCN, NCOA7, NNMT, NOP56, NPLOC4, NTRK3, OCLN, OPN3, ORM1, PACSIN3, PAGE5, PCK2, PCNA, PITX3, PLA2G2A, PLCB4, PLGLB1, PLIN2, PLLP, PLPP2, PNMA6A, PPAT, PPP1R1B, PPP1R3C, PPP2R3A, PRKCI, PRSS8, PSAT1, PSMA3, PSMA7, PTGER3, PTPN12, PTPRD, RAD1, RAD51D, RALGAPB, RAMACL, RBCK1, REG1A, RIDA, RIN1, RUBCNL, RYR1, RYR2, S100A2, S100A4, SAA1, SAA4, SC5D, SCNN1A, SDCBP2, SELENOP, SERPINA1, SERPINA3, SERPINA5, SERPINF1, SERPINF2, SERPING1, SH3BP5, SLC2A2, SLC35E3, SLC39A14, SLC43A1, SLC52A3, SLC7A7, SNRPN, SNX24, SNX7, SORBS2, SORD, SPINT2, SPTLC3, SRCAP, SRI, ST6GALNAC4, STAT1, SULT2A1, SUPT16H, SYNGR2, TAF1, TATDN1, TBXA2R, TDO2, TEAD4, TEX101, TFEB, TGFBR3, THBS1, THOP1, TICAM1, TM4SF4, TMEM176B, TNFRSF11B, TNFRSF25, TNNC2, TPRN, TRPM1, TSC22D1, TSPAN1, TSPAN8, TTR, TXNDC15, UTY, VEGFA, VPS39, VWA5A, WDR5B, XRN2, ZBTB5, ZNF626, ZPR1, ZYX

Column: Table_1.xlsx-Sheet1-Unnamed_7
Caption: clustering ( Figure 3 ). The size of each identified module was listed in **Supplementary Table 1**  Click here for additional data file
Genes (107): ACADVL, ACAT2, ALKBH3, AMACR, ANKRD1, AP3S1, ARL4A, BLNK, BMP7, CA3, CCDC106, CDH2, CDKN2C, CEBPA, CELA3A, CES2, CGA, CHAF1A, CHRM1, CLDN10, CLEC3B, COPRS, CPAP, CSNK1G2, CXCR2, CYB561, DDX49, DMKN, DNAJC15, DYNLRB1, EEF2, EIF2B4, EPB41L1, FBF1, FGF7, FKBP2, GAS7, GCA, GNL3, GORASP1, GTF2H4, H2AC6, H2BC21, HADH, HBG2, HMGCS1, HMMR, HOXD3, IPO13, KCNG1, KIAA1549, KIT, LAMTOR3, MAOA, MICAL1, MLF2, MMP1, MRPL19, MSC, MUC1, MYEF2, NAT8, NCF1, NDRG1, NDUFA7, NOLC1, P3H1, PAGE4, PFN1, PHF11, PHF20L1, PHYH, PKP3, PLEKHB1, PRMT6, PSG3, PTK2, RAB31, RBM4, RFTN1, RFX2, RNF6, RPL39L, RUNDC3A, S100A1, SEZ6L2, SLC18A1, SLC6A2, SMARCD2, SPOCD1, SSX2, STAG2, STAT5A, STK17A, TGFA, TGIF2, THUMPD1, TMEM183A, TRIM55, TRIP10, VAMP4, VIP, VMP1, ZCCHC2, ZNF175, ZNF205, ZNF614

Column: Table_1.xlsx-Sheet1-Unnamed_8
Caption: clustering ( Figure 3 ). The size of each identified module was listed in **Supplementary Table 1**  Click here for additional data file
Genes (11): AAR2, BATF, ERCC2, HOXA9, MRPL39, NAT1, NCAPG2, PFDN6, PRELID3A, RBBP8, SLC25A14
